Paper: PMC6498668
Gene lists read by software from the paper's tables and supplementary files (Rummagene). Names were converted to human gene symbols, whatever the organism studied; row order is not kept.

Column: 12859_2019_2749_MOESM4_ESM.xlsx-268_dNet_genes-Unnamed_3
Caption: at least one changed edge. Names of these genes are listed in Additional file **4**  The list of 268 genes that are involved in at least one changed network edges identified from the gene expression data of BRCA and normal tissues. Also included is the list of differentially expressed genes in BRCA. (XLSX 582 kb)
Genes (70): ADAMTS4 ADGRG6 ALDH3B2 ALOX15B AMIGO2 AOAH AREG AZGP1 CA8 CCL19 CCL5 CCL8 CD2 CD3D CD3E CD48 CD52 CHI3L1 CILP COL4A5 COL8A2 CRABP1 CYP4X1 DOK2 EHF ELN ENHO FAM3B FASN FBN1 GRP GSTT1 GXYLT2 GZMA IL2RG IL6ST KLK5 KLK8 KRT16 LTF MGP MUCL1 NCF1 NKG7 NPY1R PCED1B PDZK1 PGR PIP PON3 RARRES1 RPL9 RPS27 RPS28 RTN1 S100A1 SFRP4 SLAMF7 SLC2A3 SLC40A1 SLPI SPOCK1 STC2 SYP TMEM150C TNFAIP6 UCHL1 UGT2B11 UHMK1 VGLL1

Column: 12859_2019_2749_MOESM8_ESM.xlsx-460_dNetK_genes-Unnamed_2
Caption: to do further GSEA. Names of these 460 genes are listed in Additional file **8**  The list of 460 genes that are involved in at least three changed network edges identified from the gene expression data of KIRC and normal tissues. Also included is the list of differentially expressed genes in KIRC. (XLSX 646 kb)
Genes (62): ACKR1 ACSM2B AKR1B1 AMN ANKRD44 APOE CAPN6 CLDN3 CLEC3B CUBN DUSP2 EFEMP1 EGR2 EMX2 FLRT3 FMO3 FOS FOSB GAREM1 GC GJA5 GSTA1 IGFBP5 IL1R2 IL7R KRT19 LRP2 MMP7 MRC1 MT1X MT2A NAT8 NPR3 OR2A7 PCOLCE2 PDE2A PDK4 PDZK1 PDZK1IP1 PRAP1 PRKCB PROM1 PTPRB RARRES1 RBP4 RCAN2 REN RNF186 RPL9 RPS28 RTN1 SERPINA3 SLC13A1 SLC16A12 SLC39A5 SLC47A1 SPON1 TFPI2 TNC TSPAN1 UGT1A9 UGT3A1
